Paper: PMC9298628
Source: Rummagene, which extracts columns of genes from supplementary tables. Genes are given as human symbols even where the study used another organism, and not in the table's order.

Column: jfda-27-01-060.nxml--Formulation_Batches
Caption: BEO release from microsponges, dissolution of different batches of BEO-loaded microsponges (as reported in **Table 1**)  Evaluation data of babchi essential oil loaded microsponges(mg)F1F2F3F4F5F6F7F8F9
Genes (7): ATP5PF, F2, F3, F5, F7, F8, F9
